Paper: PMC5390115 (part 2 of 38)
Source: Rummagene, which extracts columns of genes from supplementary tables. Genes are given as human symbols even where the study used another organism, and not in the table's order.

Column: mmc6.xlsx-DE_LISTS-Pericytes
Genes (516): A2M, ABCA1, ABCA6, ABCA9, ABCG1, ABTB2, ACACB, ACP5, ACVRL1, ADA, ADAM11, ADAMTS9, ADCYAP1R1, ADGRF5, ADGRG1, ADORA2A, ADRA2C, AIRE, AKR1B1, AKR1B10, AKR1C1, AKR1C2, AKR1C3, ALDH3A1, ALPL, AMDHD2, ANK1, ANKH, ANKRD10, ANKRD33, APOC1, APOE, AQP1, AQP3, AQP7, ARC, AREG, ARHGAP28, ARHGEF3, ARL4A, ARRDC3, ARVCF, ATF3, ATOSA, ATP1A2, ATP2A3, BAALC, BACH2, BCL2L11, BDKRB2, BEGAIN, BHMT2, BMF, BMP2, BMP4, BMPR1B, BTG2, C11orf87, C11orf96, C14orf132, C16orf89, C1QL1, C1QTNF3, C1QTNF7, C2, C21orf91, CA11, CACNA1A, CADPS, CAMK1G, CAPN3, CARD6, CBLN2, CCDC40, CCDC68, CCDC69, CCN4, CCN5, CDC42BPG, CDK18, CDKN1C, CFTR, CGNL1, CHI3L1, CHRD, CITED4, CKM, CLCA2, CLDN23, CLDN5, CLEC2B, CNIH3, COL14A1, COL16A1, COL24A1, COL26A1, COL5A3, COLEC12, COMMD3-BMI1, CPT1B, CPXM1, CRABP1, CRABP2, CREBRF, CRHBP, CSF1R, CSGALNACT1, CSRNP1, CTSK, CTSO, CUZD1, CXCL12, CYGB, CYP1A1, CYP1B1, CYP2S1, CYP4X1, DACH1, DACT1, DDB2, DDIT4L, DEPP1, DIO3, DLX2, DNAAF19, DNM1, DUSP2, EDNRA, EDNRB, EEIG1, EGR3, EMCN, EML6, ENDOU, ENPP2, EPB41L4B, EPHA4, EPHX1, ERMP1, ETV1, EYA4, FAIM2, FAM110B, FAM131B, FAM13C, FAM171B, FAM174B, FAM20A, FAM43A, FAT2, FAXDC2, FBXO2, FBXO32, FCGR1A, FDXR, FER1L6, FGF7, FGFR4, FGL2, FLCN, FLRT2, FNDC5, FOS, FOSB, FOXC1, FOXF1, FOXP2, FSIP2, FXYD6, FZD3, FZD8, G0S2, GADD45G, GAL, GAL3ST4, GAS7, GASK1B, GBP2, GCHFR, GCOM1, GDF10, GDF15, GDNF, GEM, GFAP, GJB2, GLCCI1, GLDC, GNG2, GPNMB, GPR162, GPR68, GPRC5C, GPX3, GRHL1, GRIA4, GRIN2C, H2AC18, H2AC19, H2AC6, H2BC12, H2BC5, H3C4, H4C8, HAP1, HBP1, HES1, HEY1, HEY2, HMOX1, HPGD, HS3ST1, HSD17B14, HSPE1-MOB4, HTRA3, HVCN1, ICAM4, IFI30, IFI44, IFI44L, IFITM10, IGFBP5, IL1B, INPP5D, INSRR, IQCN, IQGAP2, IRAG2, ISLR, ISYNA1, ITGA2, ITIH4, ITPKB, JUP, KANSL1L, KBTBD11, KCNE4, KCNF1, KCNJ15, KCNK12, KCNK3, KCP, KDR, KIAA1671, KIF26A, KLF10, KLHL24, KLHL41, KLKB1, KY, KYNU, LAMB3, LCNL1, LCP2, LDB2, LDLRAD4, LEF1, LFNG, LILRB3, LRP4, LRRC32, LRRC4, LRRN3, LSAMP, LYPD1, MAF, MAFB, MAP1LC3C, MBTD1, MDK, MEDAG, MERTK, MFAP4, MGP, MMP1, MMP10, MMP11, MMP14, MMP3, MPZ, MST1, MSX1, MT1X, MTSS1, MUSTN1, MYLIP, MYO7A, NDRG2, NECAB2, NEFM, NEURL2, NFATC2, NINJ1, NKD1, NKD2, NOTCH1, NPC1L1, NPTX1, NR0B1, NR1D1, NR1D2, NR1H3, NR4A1, NR4A2, NR4A3, NRG1, NRIP2, NRP2, NTN1, NTNG2, NTRK3, NUP210, OLFM2, OLFML2B, OSR2, P4HA3, PADI2, PALD1, PARD6G, PCDH18, PCMTD1, PDE2A, PDE4C, PDGFD, PDK4, PEDS1-UBE2V1, PELI2, PER3, PGA5, PGF, PGM2L1, PHLDB3, PIEZO2, PKIA, PLA2G4A, PLA2G4B, PLA2R1, PLCD4, PLCL1, PLEKHF1, PLIN4, PLK2, PLPP4, PLTP, PLXDC1, POSTN, POU3F1, PPAN-P2RY11, PPARGC1A, PPM1D, PPM1H, PPM1L, PRDM1, PRG4, PRKG2, PRPSAP1, PTCD1, PTCHD4, PTGDS, PTGES, PTGFR, PTN, RAB26, RAB3IL1, RAB42, RANBP3L, RAPGEF3, RASD1, RASL11A, RASL11B, RASL12, RASSF2, RASSF5, RBP1, RDH10, RENBP, RET, RFLNA, RFTN2, RGPD1, RGS16, RGS2, RGS3, RHOJ, RHOU, RILP, RIPOR3, RNF112, RRAD, RTN1, RTN4RL1, SALL1, SAT1, SATB1, SCG2, SECTM1, SELENBP1, SELENOP, SERPIND1, SERPINI1, SESN3, SIDT1, SIPA1L2, SLC13A4, SLC14A1, SLC16A6, SLC24A3, SLC27A3, SLC30A1, SLC30A10, SLC38A3, SLC40A1, SLC43A2, SLC6A1, SLC6A12, SLC6A13, SLC6A15, SLC6A6, SLC6A7, SLC7A8, SLC9A3, SLC9A9, SLCO1C1, SLITRK6, SMAD7, SMN1, SMOC1, SMOX, SMTNL2, SNAI1, SNED1, SNX30, SOD3, SOX11, SOX4, SPHK1, SPIRE2, SPON2, SQSTM1, SRGAP3, ST6GAL1, STC1, STRA6, SULF2, SULT1C2, SYNM, SYPL2, SYT14, SYT7, TAMALIN, TBC1D3F, TBC1D8, TBX3, TBXAS1, TCEA3, TCF4, TCF7, TENM4, TENT5A, TENT5C, TEX101, TF, TG, TGFB3, THBD, THSD7A, TIGD3, TLE1, TMEM100, TMEM119, TMEM198, TMEM217, TMEM26, TMEM86A, TNFAIP2, TNFRSF10C, TNFRSF11B, TNFRSF14, TNFRSF19, TNFSF11, TNFSF13B, TNNT3, TNXB, TP53I3, TP53INP1, TREM1, TRIL, TRIM47, TSC22D1, TSPAN11, TXLNB, UBE2E3, UCN2, UNC5B, UNC5C, VASH2, VAT1L, VGLL4, VSIG10L, VSTM4, VWA5A, VWCE, VWF, WFDC1, WFIKKN2, WNT4, WNT9A, WWOX, YPEL4, ZAP70, ZIC2, ZNF117, ZNF385A, ZNF423, ZNF436, ZNF697

Column: mmc6.xlsx-DE_LISTS-Unnamed_16
Genes (435): ABCA13, ACACA, ACAT2, ACLY, ACOT7, ACTB, ACTG2, ADAMTS1, ADM2, AFAP1, AHNAK, AJUBA, AK4, ALDH1B1, ALDH1L2, ALDOC, ALPK2, AMOTL2, ANGPTL4, ANKRD1, ANLN, ANXA1, ANXA3, AOX1, APLN, APOBEC3B, APOL6, ARHGAP11A, ARHGEF10, ARSJ, ASF1B, ASNS, ASPM, ATP13A2, ATP5MF-PTCD1, ATP8B1, AURKB, AXL, B3GALT2, BAIAP2L1, BCAT1, BIRC5, BIVM-ERCC5, BLM, BMAL2, BNIP3, BRCA2, BRI3BP, BUB1, BUB1B, C12orf75, C1orf198, C6orf132, CAV1, CAV2, CAVIN1, CAVIN2, CBS, CCBE1, CCDC3, CCDC80, CCN1, CCN2, CCNA2, CCNB1, CCNB2, CDC20, CDC25C, CDC45, CDC6, CDCA3, CDCA5, CDCA7, CDCA8, CDK1, CDKN3, CDT1, CENPA, CENPE, CENPF, CENPI, CENPM, CENPU, CENPV, CEP128, CEP55, CHAC1, CHST2, CKAP2L, CLDN1, CLEC3B, CLSPN, CNN1, CNN2, CNN3, CNR1, COBLL1, COL11A1, COL8A1, CPA4, CPNE7, CRIM1, CTNNAL1, CTPS1, CXCL1, CXCL8, CYP26B1, DAB2, DCDC2, DDAH1, DDR2, DENND2A, DEPDC1, DEPDC1B, DHCR24, DHCR7, DIAPH3, DKK1, DLC1, DLGAP5, DMD, DNAJB4, DSP, DTL, DYSF, EBP, EDN1, EFEMP1, EHD2, EHD4, EIF4EBP1, EMILIN3, ENDOD1, ENO1, ENO2, ERCC2, ERCC6L, ESPL1, EVA1A, EXO1, FABP4, FADS1, FADS2, FANCA, FANCD2, FANCI, FASN, FBLN5, FBN1, FBN2, FDPS, FERMT2, FGD4, FGF1, FHL2, FJX1, FLNA, FLNB, FMN2, FNTB, FOXM1, FSBP, FST, FSTL1, FSTL3, GABBR2, GALNT10, GAS6, GBP1, GCNT1, GCNT4, GFPT2, GINS2, GINS4, GNE, GPRC5A, GREM1, GRIA1, GSTT2B, GTSE1, GYS1, HACD1, HEG1, HHIP, HJURP, HMGB2, HMGCR, HMGCS1, IARS1, INCENP, INHBA, INSIG1, IQCJ-SCHIP1, IQGAP3, ITGA6, ITGBL1, JDP2, KCNS1, KIAA1549L, KIF11, KIF14, KIF15, KIF18B, KIF20A, KIF23, KIF24, KIF2C, KIF4A, KIFC1, KIRREL3, KIT, KLF2, KLF9, KNL1, KPNA2, KRT18, KRT19, KRT34, KRT80, LAMA1, LDLR, LGR5, LIMS2, LMNB1, LMNB2, LMO7, LOX, LRRC37A, LRRTM3, LSS, LY6K, MACF1, MAP2, MAP3K14, MAP3K7CL, MARCHF3, MARCHF4, MCM10, MCM5, MCM6, MELK, MEST, MET, MGAT3, MICB, MKI67, MMAB, MNMIP1, MPP4, MSMO1, MSRB3, MTHFD2, MVD, MVK, MYBL2, MYC, MYH7, MYO1C, MYOF, MYRF, NACAD, NCAPG, NCAPG2, NCAPH, NCKAP5, NDC80, NEDD9, NEK2, NEXN, NFE2L3, NIPAL3, NLN, NLRP10, NNMT, NPR3, NRGN, NRK, NRXN3, NSD2, NT5E, NTN4, NUF2, NUSAP1, ORC6, OSR1, OXTR, P3H2, P4HA2, PAPPA, PBK, PCK2, PCLAF, PCSK9, PCYT2, PDCD1LG2, PDLIM1, PFAS, PFKP, PGK1, PHGDH, PIK3CD, PIMREG, PKMYT1, PLCB4, PLCE1, PLK1, PLK4, PLOD2, PM20D2, PNMA2, PNPLA3, POC1A, POLQ, PPP1R13L, PPP1R3C, PRC1, PRICKLE1, PRKAG2, PRKCA, PRR11, PSAT1, PTGER2, PTGER4, PTPN14, PTPRF, PTPRJ, PTTG1, PTX3, PUS7, PVR, PYCR1, RAB3B, RACGAP1, RAD51, RAPH1, RBM20, RCAN1, RCAN2, RELN, RIMS1, RNASEH2A, RNF144B, RNF182, RRAS, RRAS2, RRM2, S100A10, SACK1D, SAPCD2, SCD, SEMA7A, SERPINE1, SFRP1, SGMS2, SH2D5, SH3TC2, SHANK2, SHCBP1, SHROOM2, SIX2, SKA3, SLC16A12, SLC16A3, SLC1A4, SLC1A5, SLC7A1, SLC7A2, SLC7A5, SLC8A1, SLFN11, SMN2, SMS, SMURF2, SNRPA, SORBS2, SPAG5, SQLE, SRM, SSR3, STAC, SYDE1, TACC3, TAGLN, TBC1D3, TCF19, TEK, TENM2, TFRC, THBS1, THY1, TICRR, TINAGL1, TK1, TM4SF1, TMEFF2, TMEM97, TMTC1, TNFRSF12A, TNFRSF1B, TNFRSF6B, TNFSF18, TOP2A, TPM1, TPX2, TRIM14, TRIM58, TRIM6-TRIM34, TRIP13, TROAP, TRPC6, TTK, TUBA1A, TUBA1B, TUBA1C, TUBB, TUBB2A, TUBB2B, TUBB4B, TUBB6, UAP1, UBE2C, UBE2T, UGCG, UHRF1, VCL, VGLL3, VLDLR, WDR1, WNT2B, WTIP, WWC1, WWC2, ZBTB16, ZNG1E, ZWINT

Column: mmc6.xlsx-DE_LISTS-Unnamed_17
Genes (671): A2M, ABCA1, ABCA6, ABCG1, ABTB2, ACACB, ACHE, ACP5, ACTA1, ACTN2, ACTN3, ACVRL1, ADA, ADAMTSL3, ADCY4, ADGRF5, ADORA1, ADORA2A, ADSS1, AGT, AKR1B1, AKR1B10, AKR1C1, AKR1C2, AKR1C3, ALDH1A2, ALDH1A3, ALDH3A1, ALS2CL, AMT, AMY2B, ANK1, ANKRD10, ANKRD33, ANO9, ANXA2R, APOBEC2, APOC1, APOD, APOE, AQP1, AQP3, ARC, AREG, ARHGAP4, ARHGAP6, ARHGEF3, ARL4A, ARMH1, ARPP21, ARVCF, ASGR1, ASTN1, ATF3, ATP1A2, ATP2A1, ATP2A3, B3GNT8, B4GALNT3, BAALC, BACH2, BBC3, BCL2L11, BDKRB2, BEGAIN, BMF, BMP2, BMP4, BTBD19, BTG2, C11orf96, C16orf89, C1QL1, C1QTNF3, C1QTNF5, C1S, C1orf226, C2, C2orf81, C4A, C4B, C8orf44-SGK3, CA4, CACNA1S, CACNA2D4, CACNG1, CACNG7, CADM1, CADM2, CADPS, CAMK2B, CAPN3, CARD16, CASP1, CASQ2, CASZ1, CBLN2, CCDC40, CCDC68, CCDC69, CD4, CDC42BPG, CDH23, CDKN1C, CDRT4, CES3, CETP, CFAP44, CFTR, CH25H, CHGA, CHGB, CHI3L1, CHRD, CHRND, CHRNG, CHST1, CIMAP3, CKB, CKM, CLCA2, CLDN23, CLDN5, CLEC2B, CLEC2D, CLU, CNIH3, COL14A1, COL19A1, COL24A1, COL26A1, COL4A6, COL9A2, COL9A3, COMMD3-BMI1, CORO6, COX6A2, CPT1B, CPXM1, CRABP1, CREBRF, CRISPLD2, CRYM, CSGALNACT1, CSRNP1, CSRP3, CST1, CTHRC1, CTSH, CTSK, CUZD1, CXCL12, CXCL3, CXCR4, CYGB, CYP1A1, CYP2S1, CYP3A7, CYP4X1, CYTL1, CYYR1, DACH1, DACT1, DACT3, DBP, DDB2, DDIT4L, DEPP1, DERL3, DES, DIO2, DIRAS3, DISP3, DKK2, DLL1, DLX2, DMKN, DOK7, DPP4, DRAXIN, DRC10, DTX1, DUSP2, DUSP6, EDNRA, EEF1A2, EFCC1, EGR2, EGR3, ELF3, EMCN, EMID1, ENC1, ENDOU, ENO3, ENPP2, EPHA4, EPHB3, EPHX4, ETV4, EYA4, FAIM2, FAM110B, FAM13C, FAM174B, FAM20A, FAM43A, FBXO2, FBXO32, FCMR, FDXR, FER1L6, FGF7, FGFBP2, FGFR4, FIGNL2, FLCN, FMOD, FNDC5, FOS, FOSB, FOXF1, FRG2C, FXYD2, FXYD6, FZD8, GADD45B, GADD45G, GAL, GAL3ST4, GAS2, GAS7, GATM, GCHFR, GDF10, GDF15, GDNF, GEM, GFAP, GJB2, GMFG, GNG2, GOLGA6L9, GPNMB, GPR153, GPR162, GPR68, GPRC5C, GPX3, GRAP, GRIA4, GRIN2C, GSTM5, H1-2, H2AC18, H2AC19, H2AC6, H2BC12, H2BC5, H3C4, H4C8, HAAO, HAP1, HAVCR2, HERC5, HES1, HEY1, HEY2, HJV, HMOX1, HOXA2, HOXA3, HOXA5, HOXB2, HOXB3, HOXB5, HOXB7, HOXB8, HRC, HS3ST1, HS6ST2, HSD17B14, HSPA6, HSPB2, HSPB7, HTRA3, HVCN1, ICAM4, ID1, ID2, IFI30, IFITM10, IGFBP5, IGLL1, IL17B, IL18R1, INPP5D, IQGAP2, ISG20, ISLR, ISYNA1, ITGB1BP2, ITIH4, ITIH5, JAG2, JMJD7-PLA2G4B, JUP, KAZALD1, KCNC1, KCNF1, KCNJ15, KCNK12, KCNK3, KCP, KIAA0408, KIAA1671, KIF26A, KLF10, KLHL24, KLHL41, KLKB1, KREMEN2, KRT17, KY, KYNU, LAMC3, LAT, LCNL1, LCP2, LDB2, LDB3, LEF1, LFNG, LGI4, LMOD3, LRATD2, LRFN5, LRRC32, LRRC39, LRRC4, LRRC66, LRRN1, LRRTM2, LSAMP, LTK, LYPD1, MAFA, MAFB, MAPK15, MARCKSL1, MDK, MEDAG, MEIS1, MERTK, MEX3B, MFAP4, MFRP, MGP, MLIP, MMP1, MMP10, MMP11, MMP14, MMP15, MMP3, MSMP, MST1, MSX1, MT1G, MT1H, MT1M, MT1X, MTSS1, MUC17, MUSTN1, MYBPC1, MYBPC2, MYBPH, MYH3, MYH8, MYL1, MYL11, MYL4, MYL5, MYLIP, MYMK, MYO1F, MYO7A, MYOG, MYOM1, MYOM2, MYOM3, MYOT, MYOZ1, NALF1, NBPF15, NDRG2, NEB, NECAB2, NEFM, NEURL2, NFATC1, NINJ1, NINL, NKD1, NKD2, NNAT, NOG, NOVA1, NPC1L1, NPNT, NPR1, NR0B1, NR1D1, NR1H3, NR4A1, NR4A2, NR4A3, NRIP2, NRP2, NSG1, NTN1, NTRK3, NUPR1, OLFML2B, OSR2, OTOF, OVGP1, OXER1, P4HA3, PADI2, PARD6G, PCDH18, PDE4C, PDGFD, PDK4, PDLIM3, PELI2, PGA5, PGF, PGM2L1, PHLDB3, PHYHD1, PIDD1, PITX3, PKIA, PKIG, PLA2G4C, PLA2G6, PLAT, PLCD4, PLCL1, PLEKHH2, PLEKHO1, PLK2, PLPP2, PLPPR3, PLTP, PLXDC1, PLXDC2, PLXNB1, PLXNC1, PNPLA7, PODN, POSTN, POU3F1, PPARGC1A, PPM1D, PRDM1, PRG4, PRKCG, PRRT4, PRRX2, PSD, PTCHD4, PTGDS, PTGIR, PTN, PTP4A3, RAB26, RAB3D, RAB3IL1, RADIL, RAMP1, RANBP3L, RAPGEF3, RARRES2, RASD1, RASL11B, RASL12, RASSF2, RASSF5, RBP1, RDH10, REEP1, REM1, RENBP, RET, RFLNA, RFX8, RGPD1, RGPD6, RGS16, RGS2, RHOU, RIPOR3, RNF112, RNF175, RRAD, RRAGD, RTN4RL1, RYR1, S1PR1, SAMD11, SAT1, SBK1, SCG2, SCN4A, SCN4B, SCN7A, SCNN1D, SELENBP1, SELENOP, SEMA3F, SEMA4D, SEMA6A, SEMA6B, SEMA6C, SERPIND1, SERPINF1, SERPINI1, SFRP2, SGCA, SH3TC1, SHC2, SHC4, SHD, SHF, SIPA1L2, SLC14A1, SLC16A6, SLC22A4, SLC38A3, SLC40A1, SLC43A2, SLC4A11, SLC52A1, SLC6A12, SLC6A13, SLC6A15, SLC6A6, SLC7A7, SLC7A8, SLC9A3, SLC9A9, SLITRK6, SLN, SMN1, SMOC1, SMOX, SMTNL2, SMYD1, SNAI1, SNCAIP, SNED1, SOCS1, SOD3, SOX4, SOX8, SPARCL1, SPDYA, SPON2, SPP1, SQSTM1, SRARP, SRGAP3, SRL, SRPK3, SRRM3, ST14, ST6GAL1, STAC3, STC1, STRA6, SULF2, SYNM, SYNPO2L, SYPL2, SYT14, SYT7, TAF7L, TAMALIN, TBC1D3F, TBX3, TBX4, TBX5, TBXAS1, TCEA3, TCF7, TENT5C, TEX101, TF, TFF3, TG, THBD, TIGD3, TLE1, TLR2, TMEM100, TMEM198, TMEM200C, TMEM205, TMEM217, TMEM26, TMEM37, TMEM51, TMEM86A, TMOD1, TNFAIP2, TNFAIP3, TNFAIP6, TNFRSF11B, TNFRSF14, TNFRSF19, TNFSF11, TNNC1, TNNC2, TNNI1, TNNI2, TNNT1, TNNT2, TNNT3, TNXB, TP53INP1, TREM1, TREM2, TRIL, TRIM47, TSC22D1, TSPAN11, TSPAN7, TTC21A, TTN, TUBA8, TXLNB, UNC13A, UNC45B, UNC5B, UNC5C, USP18, VANGL2, VASH2, VGF, VGLL4, VSIG10L, VWA5A, VWCE, WFDC1, WFIKKN1, WFIKKN2, WNT11, WNT4, YPEL4, ZAP70, ZCCHC12, ZCCHC18, ZGLP1, ZNF10, ZNF117, ZNF697, ZNF711

Column: mmc6.xlsx-DE_LISTS-Unnamed_18
Genes (387): ABCA13, ABI3BP, ACACA, ACAT2, ACLY, ACTG2, ADAM12, ADAM9, ADAMTS1, ADAMTS12, ADAMTS2, ADAMTSL1, ADARB1, ADCY9, ADORA2B, AFAP1, AFF3, AHNAK, AHNAK2, AHR, AK4, ALDH1L2, ALDH5A1, ALDOC, ALPK2, AMOTL2, ANLN, ANXA1, AOX1, APLN, APOBEC3B, ARHGAP11A, ARL10, ARSJ, ASF1B, ASNS, ASPM, ATL3, ATP13A2, ATP8B1, AURKB, AXL, BAIAP2L1, BIRC5, BNIP3, BRCA1, BST1, BUB1, BUB1B, C6orf132, CACNA1H, CACNA2D1, CAV1, CAVIN1, CBS, CCBE1, CCDC3, CCDC80, CCN1, CCN2, CCNA2, CCNB1, CCNB2, CDC20, CDC42BPA, CDC45, CDC6, CDCA3, CDCA8, CDK1, CDKL5, CDKN3, CEMIP, CENPE, CENPF, CENPI, CENPM, CEP152, CEP55, CHAF1B, CIP2A, CIT, CKAP2L, CLEC3B, CLOCK, CLSTN2, CNR1, COBLL1, COL11A1, COL5A1, COL5A2, COL8A1, CPA4, CPED1, CRACR2A, CRIM1, CTNNAL1, CXCL8, DAAM2, DAB2, DCBLD2, DCDC2, DDAH1, DDR2, DDX60, DEPDC1, DGKH, DHCR24, DHCR7, DIAPH3, DLC1, DLGAP5, DMD, DNAJB4, DNAJC25-GNG10, DPF3, DSP, DTL, DYNC1H1, EBF2, EBP, EDIL3, EDN1, EGFR, EHD2, ELOVL6, ENDOD1, ENPEP, EPHA7, EPS8, ERCC2, ERCC6L, ERG28, EXO1, EXOC6B, FADS1, FADS2, FANCI, FASN, FAT4, FBN1, FERMT2, FGD4, FGF1, FGF5, FJX1, FKBP5, FLNA, FLNB, FMN2, FMO3, FOXM1, FSBP, FSTL1, GALNT10, GALNT15, GBE1, GCNT4, GINS2, GIPC2, GPHRB, GPR156, GPR176, GPR39, GPRC5A, GREM1, GRIA1, GTSE1, GYS1, HEATR5A, HEG1, HHIP, HIF1A, HMGCR, HMGCS1, HSPG2, IARS1, INHBA, INSIG1, IPO5, IQCJ-SCHIP1, IQGAP1, IQGAP3, ITGA8, ITGBL1, KCNS1, KIAA1549L, KIF11, KIF14, KIF15, KIF18B, KIF20A, KIF23, KIF2C, KIF4A, KIFC1, KLF9, KLHL4, KNL1, KRTAP1-5, LATS1, LDLR, LMNB1, LMO7, LNPEP, LRRTM3, LSS, LY6K, LY75-CD302, MACF1, MAGED4, MAML2, MAP2, MAP3K7CL, MAP4, MARCHF3, MARCHF4, MCM5, MCM6, MELK, MEST, MET, MGAT3, MGLL, MICAL2, MKI67, MN1, MNMIP1, MPP4, MSMO1, MSRB3, MTHFD2, MVD, MYBL2, MYC, MYO10, MYO1C, MYO9A, MYOCD, MYOF, MYRF, NBEAL1, NCAPG, NCAPH, NCKAP5, NDC80, NEDD9, NIPAL3, NLRP10, NPR3, NRXN3, NT5E, NTN4, NTSR1, NUSAP1, OAS3, OLFML1, OXTR, PAPPA, PARD3B, PBK, PCK2, PCLAF, PCSK5, PCSK9, PDCD1LG2, PDK1, PFAS, PFKP, PGK1, PHGDH, PIEZO1, PIK3CD, PIMREG, PKMYT1, PLA2G3, PLCE1, PLCH2, PLK1, PLOD2, PM20D2, PNMA2, POLA1, POLQ, PPP1R13L, PRC1, PRKAR2A, PRKCA, PRR11, PRSS23, PSAT1, PTGER4, PTPN14, PTPRF, PTPRJ, PTTG1, PTX3, PYCR1, RAB3B, RACGAP1, RBM20, RCAN1, RELN, RGS4, RGS5, RHOF, RIMS1, RRAS2, RRM2, SACK1D, SAPCD2, SCD, SCN9A, SCUBE3, SEMA3C, SERPINE1, SFRP1, SGMS2, SH2D5, SH3D19, SH3RF1, SHCBP1, SHROOM2, SIX2, SKA3, SLC16A12, SLC16A7, SLC2A12, SLC30A4, SLC4A7, SLC7A1, SLC7A2, SLC7A5, SLC8A1, SLFN11, SMN2, SMURF2, SORBS2, SPAG5, SQLE, STAC, STARD4, STC2, TACC3, TAGLN, TANC2, TBC1D3, TCF19, TDRKH, TENM2, TET1, TFRC, THBS1, THSD4, TICRR, TK1, TLN1, TMED7-TICAM2, TMEM132D, TMEM97, TNFRSF1B, TNFRSF6B, TOP2A, TPX2, TRIM14, TRIM6-TRIM34, TRIP13, TROAP, TRPC6, TUBA1B, TUBA1C, UBE2C, UGCG, UHRF1, VCL, VGLL3, VLDLR, WDR1, WDR62, WNT2B, WWC2, ZBTB16, ZFHX4, ZNF185, ZNF804A, ZNG1E, ZWINT

Column: mmc6.xlsx-DE_LISTS-Unnamed_19
Genes (894): A2M, ABCA1, ABCA6, ABCA8, ABCC4, ABCG1, ABTB2, ACACB, ACHE, ACP5, ACTA1, ACTC1, ACTN2, ACTN3, ACVR1C, ACVRL1, ADAMTS19, ADAMTSL3, ADGRA3, ADGRD1, ADGRE2, ADGRF5, ADGRL2, ADORA1, ADORA2A, ADPRHL1, ADRA1D, ADSS1, AFF2, AGT, AIF1L, AKR1B10, AKR1C1, AKR1C2, AKR1C3, ALDH1A3, ALDH3A1, ALPK3, ALS2CL, AMPD1, AMY2B, ANK1, ANKK1, ANKRD10, ANKRD33, ANO1, ANXA2R, APOBEC2, APOD, APOE, AQP1, AQP3, ARC, AREG, ARHGAP28, ARHGAP4, ARHGAP6, ARHGEF3, ARPP21, ASB2, ASB5, ASGR1, ASPN, ASTN1, ATF3, ATOSA, ATP1A2, ATP1B4, ATP2A1, ATP2A3, B3GNT8, B4GALNT3, BAALC, BACH2, BAIAP3, BCAM, BCL2L11, BDKRB2, BLNK, BMF, BMP2, BMP4, BMP7, BRINP2, BTBD19, BTG2, C10orf71, C16orf89, C1QL1, C1QTNF3, C1QTNF5, C1QTNF7, C1S, C1orf226, C2, C21orf91, C3, C4A, C4B, C8orf44-SGK3, CA2, CACHD1, CACNA1G, CACNA1S, CACNA2D4, CACNG1, CACNG7, CADM1, CADM2, CADPS, CALB2, CAMK2B, CAPN3, CAPN6, CARD16, CARNS1, CASP1, CASQ2, CASZ1, CAV3, CAVIN4, CBLN2, CCDC141, CCDC40, CCDC68, CCDC69, CCN4, CD1D, CD36, CD37, CD4, CDH15, CDH17, CDH23, CDH24, CDKN1C, CDKN2B, CECR2, CES3, CFAP44, CFTR, CGNL1, CH25H, CHGA, CHGB, CHI3L1, CHI3L2, CHN1, CHRM2, CHRNA1, CHRND, CHRNG, CHST1, CHST6, CILP, CKB, CKM, CKMT2, CLCA2, CLDN23, CLDN5, CLEC2B, CLGN, CLU, CMYA5, CNIH3, COBL, COL12A1, COL14A1, COL19A1, COL22A1, COL23A1, COL24A1, COL25A1, COL26A1, COL27A1, COL2A1, COL4A3, COL4A6, COL9A2, COL9A3, COLEC10, COMMD3-BMI1, CORO6, COX6A2, CPEB1, CPT1B, CPXM1, CRABP1, CRACD, CREBRF, CRIP1, CRISPLD2, CRMP1, CRYAB, CSGALNACT1, CSRNP1, CSRP3, CST1, CST2, CTHRC1, CTSH, CTSK, CTTNBP2, CXCR4, CYGB, CYP1B1, CYP27A1, CYP2S1, CYP3A7, CYTH4, CYTL1, CYYR1, DACH1, DACT1, DACT3, DAPK1, DCHS1, DCLK1, DDIT4L, DEPTOR, DERL3, DES, DGAT2, DIO2, DIRAS3, DISP3, DKK2, DLL1, DLL4, DLX2, DMBT1, DMKN, DNAH5, DNM1, DOCK6, DOK6, DOK7, DPP4, DRAXIN, DTX1, DUSP2, DUSP6, EDNRA, EDNRB, EEF1A2, EEPD1, EFCC1, EFNA5, EFNB1, EFR3B, EFS, EGR2, EGR3, ELAVL2, ELF3, ELN, ELOVL3, EMCN, EMID1, EMILIN1, EML6, ENC1, ENO3, EPHA4, EPHB3, EPHX4, EPPK1, ERBB3, EREG, ERICH3, ETV1, ETV4, EYA4, F13A1, F3, FAIM2, FAM107B, FAM110B, FAM117B, FAM13C, FAM174B, FAM20A, FAM43A, FAM78A, FBXO32, FER1L6, FGF13, FGF18, FGF7, FGFBP2, FGFR1, FGFR2, FGFR4, FHOD3, FIGNL2, FILIP1, FITM1, FLRT2, FMOD, FNDC5, FOS, FOSB, FOXF1, FOXQ1, FRY, FRZB, FSIP2, FXYD1, FXYD6, FZD1, FZD8, GABRA2, GABRB1, GADD45G, GAL, GAL3ST4, GAS2, GAS7, GASK1B, GATM, GCLC, GDF15, GDNF, GEM, GFOD1, GJB2, GMFG, GNG2, GOLGA6L10, GPC4, GPC6, GPNMB, GPR153, GPR162, GPR37, GPR68, GPRC5B, GPX3, GRIA4, GRIP2, GRK3, GRM1, GTF2IRD2, GUCY1A2, H4C8, HAAO, HAP1, HERC5, HES1, HES6, HEY1, HEYL, HGF, HIC1, HJV, HMCN1, HMOX1, HOXA2, HOXA3, HOXA5, HOXB2, HOXB3, HOXB4, HOXB5, HOXB6, HOXB7, HOXB8, HRC, HS6ST2, HSPA12B, HSPA6, HSPB2, HSPB3, HSPB7, HTRA3, HVCN1, ICAM4, ICOSLG, ID1, ID2, ID3, IFITM10, IGDCC3, IGFBP5, IL16, IL17B, IL18R1, IL1R1, INPP5D, INSC, INSYN2A, IQGAP2, IRF2BPL, ISLR, ISYNA1, ITGA2, ITGB1BP2, ITGB5, ITGB6, ITGB8, ITIH2, ITIH5, JAM2, JPH2, JUP, KAZALD1, KCNA3, KCNC1, KCNE5, KCNF1, KCNH2, KCNJ15, KCNK17, KCNN3, KCNQ4, KDF1, KDR, KIAA1671, KIF26A, KLF10, KLF5, KLHL24, KLHL30, KLHL31, KLHL40, KLHL41, KLLN, KREMEN2, KRT17, KY, LAMC3, LCNL1, LDB2, LDB3, LEF1, LFNG, LGI4, LGR6, LIMCH1, LITAF, LMOD2, LMOD3, LOXL4, LRATD2, LRFN5, LRP1B, LRRC32, LRRC39, LRRC4, LRRC61, LRRC66, LRRK2, LRRN1, LRRN3, LRRTM2, LSAMP, LTBP4, LTK, MAFA, MAGEL2, MAP2K6, MAP3K12, MAPK15, MB, MBNL3, MCHR1, MDGA1, MDK, MEDAG, MEF2A, MEF2C, MEIS1, MERTK, MEX3A, MEX3B, MFAP4, MFRP, MGAT5, MGP, MMP1, MMP11, MMP14, MMP15, MMP23B, MMP3, MMP8, MMP9, MRAP2, MROH7, MSMP, MST1, MSX2, MT1X, MTSS1, MUSTN1, MYBPC1, MYBPC2, MYBPH, MYH3, MYH7B, MYH8, MYL1, MYL11, MYL4, MYL5, MYLIP, MYLK4, MYMK, MYO15A, MYO18B, MYO1F, MYO7A, MYOD1, MYOG, MYOM1, MYOM2, MYOM3, MYOT, MYOZ1, MYOZ2, N4BP2L1, N4BP3, NALF1, NCAM1, NDRG2, NDST3, NEB, NECTIN1, NFATC1, NFATC2, NIBAN1, NINJ1, NINL, NKD2, NMRK2, NNAT, NOG, NOVA1, NPC1L1, NPNT, NPTXR, NR1D1, NR1H3, NR4A1, NR4A2, NRG1, NRIP2, NRP2, NRROS, NSG1, NTN1, NTRK3, NUPR1, OBSCN, OLFML2B, OSGIN1, OTOF, OVGP1, OXER1, P4HA3, PACSIN1, PADI2, PARD6G, PARM1, PCDH18, PCDH20, PCDH7, PCDHGB1, PCDHGB6, PCSK6, PDE1C, PDE2A, PDE3B, PDE4C, PDE5A, PDE9A, PDGFD, PDK4, PDLIM3, PDPN, PDZD2, PEDS1-UBE2V1, PELI2, PGAP1, PGBD5, PGM2L1, PGR, PHYHD1, PID1, PIDD1, PIEZO2, PIK3C2B, PITX2, PKIA, PKIG, PLA2G4B, PLAT, PLCD4, PLCL1, PLEKHA6, PLEKHB1, PLEKHG1, PLEKHH2, PLEKHO1, PLIN4, PLK2, PLPPR3, PLTP, PLXDC1, PLXDC2, PLXNA2, PLXNB1, PLXNC1, PMEL, PNPLA7, PODN, POSTN, POU3F1, PPARGC1A, PPM1E, PRDM1, PRDM8, PRG4, PRKAG3, PRKAR2B, PROB1, PRODH, PROS1, PRRT2, PRRT4, PRRX2, PRSS35, PRUNE2, PSD, PTCD1, PTCH1, PTCHD4, PTGDS, PTGIR, PTN, PTP4A3, PTPRD, PTPRE, PTPRN, PTPRO, RAB11FIP4, RAB3D, RAMP1, RAPGEF5, RAPSN, RARRES2, RASD1, RASGRF2, RASL11B, RASL12, RASSF2, RASSF5, RBFOX1, RBM24, RBP1, RDH10, REEP1, REM1, RENBP, RET, RFLNA, RFLNB, RFX8, RGPD8, RGS16, RGS2, RGS7BP, RHOU, RIPOR3, RNF112, RNF128, RNF144A, RNF175, RPS10-NUDT3, RPS6KA6, RRAD, RRAGD, RTN4RL1, RYR1, S1PR1, SALL1, SBK1, SBK3, SCG2, SCN4A, SCN4B, SCN7A, SELENOP, SEMA3A, SEMA3B, SEMA3D, SEMA3F, SEMA4D, SEMA6A, SEMA6B, SERPIND1, SERPINE2, SERPINF1, SERPINI1, SEZ6L2, SFRP2, SGCA, SGCD, SGCG, SH3TC1, SHC2, SHC3, SHC4, SHD, SHF, SHROOM3, SIPA1L2, SLC12A7, SLC14A1, SLC16A6, SLC24A3, SLC29A4, SLC2A11, SLC30A1, SLC40A1, SLC49A3, SLC4A11, SLC4A4, SLC5A3, SLC6A12, SLC6A13, SLC6A15, SLC6A6, SLC7A7, SLC7A8, SLC8A3, SLC9A3, SLC9A9, SLITRK6, SLN, SMAD1, SMN1, SMOC1, SMPDL3A, SMPX, SMYD1, SNAI1, SNCAIP, SNED1, SNX30, SOCS1, SOCS2, SOD3, SORCS2, SOX4, SOX5, SOX6, SOX8, SOX9, SPARCL1, SPATA13, SPATA18, SPON1, SPON2, SPP1, SPRY1, SPRY4, SRGAP3, SRL, SRPK3, SRRM3, SSX2IP, ST3GAL1, ST6GAL1, ST6GALNAC5, ST8SIA1, ST8SIA4, ST8SIA5, STAC3, STC1, STOX2, STRIP2, SULF2, SYNPO2L, SYPL2, SYT17, SYT6, SYT7, SYTL3, TAF7L, TAMALIN, TAS1R1, TBC1D3F, TBX3, TBX4, TBX5, TBXAS1, TCAP, TCEA3, TCF4, TCF7, TDO2, TENM4, TENT5C, TF, TFF3, TG, TGFBI, TGM2, THBD, THSD7A, TIGD3, TLCD4, TLE1, TLR2, TMEM100, TMEM200C, TMEM233, TMEM26, TMEM37, TMEM86A, TMOD1, TNC, TNFAIP2, TNFAIP6, TNFRSF10C, TNFRSF11B, TNFRSF19, TNFRSF21, TNNC1, TNNC2, TNNI1, TNNI2, TNNT1, TNNT2, TNNT3, TNXB, TP53INP1, TPPP3, TRDN, TREM1, TREM2, TRIL, TRIM47, TRIM54, TRIM72, TRPA1, TSC22D1, TSHZ2, TSNAXIP1, TSPAN11, TSPAN33, TSPAN7, TTC9, TTLL3, TTN, TUBA8, TXLNB, UNC13A, UNC45B, UNC5B, UNC5D, USP18, USP2, UTS2R, VANGL2, VASH1, VASH2, VAT1L, VCAN, VGF, VWA5A, VWCE, VWF, WFDC1, WFIKKN1, WNT11, WNT4, XIRP1, XIRP2, XYLT1, YPEL4, ZBTB7C, ZCCHC12, ZFP36L1, ZNF117, ZNF177, ZNF438, ZNF697, ZNF704, ZNF711, ZNF763, ZNF853

Column: mmc6.xlsx-DE_LISTS-Unnamed_20
Genes (380): ABCA13, ABI3BP, ACAT2, ACTG2, ADAM12, ADAM15, ADAM9, ADAMTS1, ADAMTS2, ADAMTS6, ADAMTSL1, ADARB1, ADM, ADM2, ADORA2B, AGMO, AHNAK, AHR, AJAP1, AK4, ALDH1L2, ALDOC, ALPK2, AMOTL2, ANLN, ANXA1, ANXA2, AOX1, APLN, APOBEC3B, ARHGAP11A, ARHGDIB, ARHGEF16, ARSJ, ASNS, ASPM, ASS1, ATG9B, ATP13A2, ATP5MF-PTCD1, ATP8B1, AURKA, AURKB, AXL, BAG3, BAIAP2L1, BCAT2, BIRC5, BIVM-ERCC5, BNIP3, BST1, BUB1, BUB1B, C6orf132, CACNA1H, CAV1, CBS, CCBE1, CCDC3, CCDC80, CCDC81, CCN1, CCN2, CCNA2, CCNB1, CCNB2, CDC20, CDCA3, CDCA8, CDK1, CDKN3, CDX1, CEBPD, CEMIP, CENPE, CENPF, CENPM, CENPW, CEP55, CITED2, CKAP2L, CLDN11, CLEC3B, CMKLR2, CNR1, COBLL1, COCH, COL11A1, COL5A2, COL8A1, CORIN, COXFA4L2, CPA4, CPEB2, CRIM1, CSAG1, CTNNAL1, CXCL8, DAAM2, DAB2, DARS2, DCDC2, DDAH1, DEPDC1, DHCR24, DHCR7, DIAPH3, DIPK1B, DKK1, DLGAP5, DMD, DNAJB4, DNAJC25-GNG10, DNAJC6, DPF3, DSP, DTL, EBP, ECSCR, EDN1, EIF4EBP1, ENDOD1, ENO1, ENO2, ENPEP, EPHA7, EPS8, EPSTI1, ERCC2, ERCC6L, ERG28, EVA1A, FADS1, FAM162A, FAM162B, FANCI, FASN, FBN1, FBXL2, FDFT1, FDPS, FGF1, FGF11, FKBP5, FLNB, FMN2, FNDC10, FOXM1, FSTL3, GALNT15, GBE1, GCNT4, GGH, GINS2, GIPC2, GIPC3, GPHRB, GPR39, GPRC5A, GREM1, GTSE1, HACD4, HEG1, HHIP, HIF1A, HJURP, HMGA1, HMGCS1, HSD17B2, IFITM3, IGFBP7, INHBA, INSIG1, IQGAP3, ITGA3, ITGBL1, KCNS1, KIAA1549L, KIF11, KIF14, KIF15, KIF18B, KIF20A, KIF23, KIF2C, KIF4A, KIFC1, KLF9, KLHL35, KLHL4, KNL1, KRT18, LDHA, LDLR, LDLRAP1, LGR5, LMNB1, LRRC37A, LRRTM3, LSS, LY6K, LY75-CD302, MAD2L1, MAGEA12, MAOA, MAP3K14, MAP3K7CL, MARCHF3, MARCHF4, MELK, MET, METRNL, MGARP, MGAT3, MGLL, MKI67, MMAB, MN1, MPP4, MSMO1, MTHFD2, MVD, MVK, MYBL2, MYC, MYOCD, MYOF, MYRF, NANS, NCAPG, NCAPH, NCKAP5, NDC80, NEDD8-MDP1, NEIL3, NEK2, NIPAL3, NKX6-1, NLRP10, NME1-NME2, NPR3, NRN1, NRXN3, NT5E, NTN4, NUF2, NUSAP1, NXPH4, OLAH, OLFML1, OXCT1, OXTR, PAICS, PAX8, PBK, PCK2, PCLAF, PCSK9, PCYT2, PDCD1LG2, PDK1, PFKFB4, PFKP, PGK1, PHGDH, PIK3CD, PIMREG, PKMYT1, PLA2G3, PLCH2, PLK1, PLOD2, PLS1, PMF1-BGLAP, PNMA2, PPP1R13L, PPP1R1B, PRC1, PRKCA, PRR11, PRSS23, PSAT1, PSCA, PSMB9, PTGER4, PTGIS, PTTG1, PTX3, PXMP2, PYCR1, PYGB, RACGAP1, RCAN1, RCAN2, RCN3, RELN, RGS4, RGS5, RIMS1, RRAS2, RRM2, S100A10, SACK1D, SAPCD2, SCD, SEMA3C, SERPINA9, SERPINE1, SGMS2, SH2D5, SH3RF1, SHCBP1, SHMT1, SHROOM2, SIX2, SKA3, SLC12A8, SLC16A12, SLC1A1, SLC6A7, SLC7A1, SLC7A2, SLC7A5, SMN2, SMS, SORBS2, SPAG5, SPOCD1, SPTLC3, SRGN, STC2, TACC3, TAGLN, TBC1D3, TBX18, TBXA2R, TCAF2, TCEAL3, TCF19, TDRKH, TEX101, TFRC, TGFB2, THBS1, THEM6, TICRR, TINAGL1, TK1, TLR4, TM4SF1, TMEM132D, TMEM97, TNFRSF1B, TNFRSF6B, TOP2A, TPI1, TPX2, TRIM58, TRIM6-TRIM34, TRIP13, TROAP, TRPC4, TRPC6, TTK, TUBA1B, TUBA1C, UBE2C, UBE2T, UGCG, UHRF1, VGLL3, VLDLR, WDR1, WNT2B, ZBTB16, ZIC1, ZIC4, ZNF559-ZNF177, ZNG1E, ZWINT

Column: mmc6.xlsx-DE_LISTS-HUVECs_HUV1
Genes (574): A2M, ABCA1, ABCA4, ABCA7, ABCA9, ABCG1, ABHD4, ACE, ACP5, ADAM22, ADAMTS1, ADAMTS10, ADAMTS15, ADAMTS4, ADAMTS5, ADD3, ADGRF5, ADORA2A, ADORA3, ADPRH, AFAP1L1, AK4, ALDH3A1, ALDOC, AMPD3, AMY2B, ANGPT2, ANKRD10, ANKRD33, ANKRD37, AP3M2, APLNR, APOL1, APOL3, APOL4, AQP1, AQP3, ARG2, ARHGAP20, ARHGAP25, ARHGAP27, ARHGAP6, ARHGEF37, ARID5A, ARL11, ARL15, ARL4C, ARLN, ARPC4-TTLL3, ARRDC3, ASAH1, ATF3, ATOSA, ATP5MF-PTCD1, B3GALT4, BAALC, BACE2, BATF2, BBC3, BCL2, BCL2L11, BCL6B, BEX4, BFSP1, BIRC3, BMERB1, BMF, BNIP3L, BTG1, C15orf62, C1RL, C1orf21, C2CD4B, CA11, CA2, CACNG6, CADM4, CALCRL, CASD1, CASP12, CBLB, CBLN2, CCDC3, CCDC69, CCDC74A, CCL2, CCM2L, CCRL2, CD109, CD200, CD34, CD40, CD83, CDC14A, CDCP1, CDH13, CDKN1C, CEMIP, CEMIP2, CEP68, CETP, CFAP58, CFB, CFP, CHRNA1, CHST15, CLDN15, CLDN3, CLEC2B, CLIC2, CLK1, CLSTN3, CNIH3, COL1A2, COL21A1, COL3A1, COL7A1, COQ8A, CORO2B, CORO6, CPA3, CPAMD8, CPE, CPXM1, CPXM2, CRACR2B, CREBRF, CREM, CSGALNACT1, CTHRC1, CTNS, CTSF, CTSK, CTSO, CXCL16, CXCR4, CYP1A1, CYP27A1, CYP4X1, DACH1, DAPK2, DDIT4, DDIT4L, DDR1, DEPP1, DGKD, DKK2, DLL4, DOK3, DOK5, DPP4, DRC11, DUSP10, DUSP5, DYNLT5, EBF1, EDNRB, EEIG1, EFNA1, EFR3B, EGLN3, EGR3, EHD3, EMCN, EMID1, ENO2, ENTPD1, EPHB1, EPHX4, EPOR, ETS1, ETS2, EXOC3L1, EXOC3L2, F2RL3, F3, FABP4, FABP5, FAM167B, FAM89A, FAXDC2, FBXO2, FBXO32, FER1L6, FHL1, FIGNL2, FLT4, FXYD2, GAB1, GABRR2, GASK1B, GBP2, GCHFR, GDF3, GIMAP1-GIMAP5, GIPC3, GLUD2, GMFG, GNA14, GNG11, GNG2, GNG7, GPIHBP1, GPNMB, GPR146, GPR160, GPR68, GPRC5B, GPX3, GRAMD2B, GRPEL2, GSN, GUCY1A1, GYPC, HDAC5, HDAC9, HECA, HERC6, HEY1, HID1, HIVEP2, HLA-B, HLX, HS6ST2, HSD17B14, HSD17B2, HTR2B, HTRA3, ICAM1, IFI44L, IFIH1, IFIT1, IFIT3, IGF1, IGF2, IGFBP5, IL16, IL2RA, IL32, IL33, IL3RA, IL4I1, INKA1, INSR, IPCEF1, IQCK, IRAK2, IRF6, ISG20, ITGA1, ITGA10, ITGA11, ITM2B, ITPKB, IVNS1ABP, JAK3, JCAD, JUNB, JUP, KANK3, KANSL1L, KCNJ15, KCNJ2, KCNN2, KCNN3, KIAA0513, KIF17, KIF19, KIT, KITLG, KLF11, KLHDC8B, KLHL24, KLK6, LAYN, LBH, LDB2, LEFTY2, LEPR, LGALS9, LIMD2, LIMS1, LMNTD2, LMO2, LPAR6, LRRK2, LTB, LUM, LXN, LY75-CD302, LYN, LYPD5, LYST, LYVE1, MAP3K7CL, MAP3K8, MAPK13, MDK, MEF2C, MFSD6, MGP, MGST2, MMP11, MOSPD1, MST1, MSX1, MTARC1, MTSS1, MX1, MXI1, MYCN, MYLK, MYLK4, MYO18A, MYO5C, MYO7A, MYZAP, N4BP2L1, N4BP3, NAB2, NBEA, NDRG1, NEDD4L, NEDD8-MDP1, NEDD9, NEURL1B, NFKBIA, NHERF2, NID2, NLRC5, NMNAT2, NOTCH4, NOX4, NOXA1, NPTX1, NR4A1, NR4A2, NR4A3, NRGN, NRROS, NTN1, NTS, NUAK2, OAS2, OBSL1, OIT3, ORAI3, OSBP2, OTUD1, OVGP1, P3H2, PABPC4L, PALD1, PARP15, PBXIP1, PCDH10, PCDH12, PCDH17, PCDHGA10, PCDHGA12, PCDHGA7, PCDHGB6, PCDHGB7, PCDHGC3, PCMTD1, PCSK6, PDE2A, PDE4D, PDGFD, PDGFRA, PDK4, PGF, PHYH, PI16, PKD1L1, PKHD1L1, PLA2G4C, PLA2G6, PLAT, PLEKHG1, PLGLB1, PLPP1, PLVAP, PLXDC2, PMCH, PNMA6A, PNRC1, POC1B-GALNT4, PODXL, PPAN-P2RY11, PPARA, PPFIA4, PPM1H, PPP1R16B, PRCP, PRDM1, PRICKLE4, PROS1, PRR5L, PRRT2, PRSS35, PSMB8, PTBP2, PTER, PTGER3, PTGIS, PTP4A3, PTPRH, PTPRM, PTPRN2, PTPRR, RAB33A, RAET1G, RALGAPA2, RAMP2, RAPGEF4, RAPGEF5, RARG, RASA4, RASD1, RASGRF2, RASGRP3, RASSF2, RASSF4, RASSF9, RCAN1, RCAN2, RCBTB2, RELB, RENBP, RESF1, RFLNB, RFTN2, RGCC, RGL1, RGS20, RIMBP3, RIN2, RND1, RNF103-CHMP3, RNF122, RNF19A, RPS10-NUDT3, RRAGD, RYBP, S100A4, SAMD14, SAMD9L, SAT1, SCAMP5, SCHIP1, SCN9A, SELE, SEMA7A, SERPINB1, SESN3, SGIP1, SHC2, SIGLEC15, SLC12A2, SLC14A1, SLC16A6, SLC17A5, SLC26A4, SLC2A1, SLC2A3, SLC40A1, SLC44A3, SLC46A3, SLC6A6, SLC7A7, SLC9A9, SMAD1, SMOC1, SNCAIP, SNN, SNTB1, SOCS2, SOD2, SORBS1, SORT1, SOX18, SP6, SPACDR, SPAG4, SPOCK2, SPP1, SPRED2, SPRY1, SPTA1, ST3GAL5, ST3GAL6, ST8SIA4, ST8SIA6, STAP2, STC1, SULF1, SULF2, SULT1C4, SYBU, SYNM, SYT1, TAPBPL, TBC1D3C, TBC1D3F, TCF15, TCIM, TCP11L2, TESC, TFPI2, TGFB3, THY1, TM4SF18, TM7SF2, TMC8, TMEM140, TMEM144, TMEM150C, TMEM151B, TMEM158, TMEM178A, TMEM204, TMEM45A, TMEM74B, TMEM86A, TMTC2, TNFRSF14, TNFRSF4, TNFSF10, TNFSF12-TNFSF13, TNIP1, TNXB, TP53I11, TP53INP1, TPD52L1, TRAF1, TRIM2, TRIM66, TSPAN13, TSPAN18, TXLNB, TXNIP, UBA7, UBE2J1, UBE2L6, UCP2, UNC13A, UNC5B, USHBP1, USP31, VASH1, VAT1L, VAV3, VCAM1, VGLL4, VIP, VIPR1, VLDLR, VSIR, VWCE, WDR45, WHRN, XAF1, YPEL1, YPEL3, YPEL5, ZBTB46, ZC3H12C, ZNF219, ZNF366, ZNF436, ZNF467, ZNF532, ZSWIM4
